Paper: PMC13800077
Source: Rummagene, which extracts columns of genes from supplementary tables. Genes are given as human symbols even where the study used another organism, and not in the table's order.

Column: v1.xml-Table_2-Gene
Genes (6): SOCS1 NFE2L2 CAT TXNRD1 SOD1 TGFB1
